Gene lists read by software from the paper's tables and supplementary files (Rummagene). Names were converted to human gene symbols, whatever the organism studied; row order is not kept.

Genes (12): CEP135, CEP152, CEP295, CEP44, MIIP, PPP1R35, RTTN, SPICE1, TEDC2, TUBD1, TUBE1, WRAP73
Column: 41467_2025_62154_MOESM4_ESM.xlsx-Figure_1-Figure_1_panel_a

Paper: PMC12290023
